Paper: PMC13647606
Source: Rummagene, which extracts columns of genes from supplementary tables. Genes are given as human symbols even where the study used another organism, and not in the table's order.

Column: v1.xml-Table_1-Codon
Genes (17): AGA AGT ATM CAT CGA FBN2 FLVCR2 GAA GCA GLYAT PCYT1A QPCT SERPINA1 TAT TBX1 TSHZ1 UGT8
